Gene lists read by software from the paper's tables and supplementary files (Rummagene). Names were converted to human gene symbols, whatever the organism studied; row order is not kept.

Genes (6): G6PC1, GAPDH, ACADS, HK2, PKM, FIS1
Column: cells-12-00787.nxml--Gene
Caption: kinase (PKM), pyruvate carboxylase (PCX), acyl-CoA dehydrogenase (ACADS) and mitochondrial fission 1 protein (FIS1, **Table 1**)  Set of primer sequences for the one-step multiplex RT-qPCRHK2G6PasePKMPCXACADSFIS1GAPDH

Paper: PMC10001383
